Paper: PMC7005734
Gene lists read by software from the paper's tables and supplementary files (Rummagene). Names were converted to human gene symbols, whatever the organism studied; row order is not kept.

Column: 41598_2020_58819_MOESM2_ESM.xlsx-Table_S3a-Unnamed_4; 41598_2020_58819_MOESM2_ESM.xlsx-Table_S3c-Unnamed_1
Caption: references together possessed 54 known SNVs with MAF ranging from 1% to 70.0% (Table **S3a**)  Dataset 1
Genes (7): KRAS, BRAF, PIK3CA, EGFR, KIT, NRAS, CTNNB1
